Source: Rummagene, which extracts columns of genes from supplementary tables. Genes are given as human symbols even where the study used another organism, and not in the table's order.

Genes (127): OR10G7, MSANTD2, BCL9L, OR10S1, C1QTNF5, UPK2, PANX3, NLRX1, OR8B12, ETS1, CBL, CD3G, VPS11, HYOU1, POU2F3, H2AX, ARHGEF12, HSPA8, ST3GAL4, TLCD5, MCAM, FEZ1, RNF26, CDON, JAML, KIRREL3, SIRAL1, ABCG4, SLC37A4, USP2, SLC37A2, IL10RA, ATP5MG, TECTA, HEPN1, PATE4, SCN2B, TMEM225, NRGN, PATE1, OR10G9, GRAMD1B, CD3D, DDX6, KMT2A, BSX, STT3A, SMIM35, TBCEL, CLMP, THY1, VSIG2, MPZL3, TMPRSS4, OR8D2, CENATAC, FYRD1, DDX25, OR8A1, DRC12, PATE3, OR8D1, UBASH3B, OR6T1, DCPS, ARCN1, TRIM29, TTC36, EI24, OAF, C2CD2L, ACRV1, ZNF202, SPA17, OR10G4, HEPACAM, PATE2, PHLDB1, HINFP, SCN3B, OR8G1, MPZL2, OR8B2, UBE4A, SRPRA, OR10G8, CCDC15, VWA5A, PKNOX2, OR8D4, NHERF4, OR8G5, ESAM, FOXR1, CD3E, CRTAM, PUS3, SORL1, OR6M1, ROBO3, ROBO4, TRAPPC4, TMEM25, OR8B3, TMEM218, SIAE, SC5D, OR8B4, TIRAP, RPUSD4, OR6X1, TREH, NECTIN1, DPAGT1, CXCR5, SCN4B, HYLS1, CHEK1, JHY, FOXRED1, BLID, OR8B8, HMBS, GRIK4, RPS25, OR4D5, IFT46
Column: aging-15-204580-s002.xlsx-Supplementary_Table_3-Unnamed_24
Caption: the PRLs applying |R|>0.7 and P < 0.05 as the selective standards (Figure 1A, **Supplementary Table 1**)

Genes (242): URM1, RPL7A, MRPS2, RABGAP1, MYMK, EGFL7, GPR107, NUP188, LCNL1, CLIC3, TUBB4B, SLC2A6, DDX31, WDR38, NSMF, PPP1R26, CIMIP2A, PPP6C, SSNA1, TRAF2, RABL6, GOLGA2, UBAC1, MAN1B1, LMX1B, ZNF79, GARNL3, DNM1, PSMB7, CARD9, BRD3, ASS1, RAPGEF1, PTGDS, CFAP157, NRARP, RPL12, TSC1, SURF4, ENTPD2, COL5A1, SOHLH1, NR6A1, DPP7, PRRC2B, AK8, LCN15, TRUB2, GPR21, NACC2, LRRC26, ENTR1, SPACA9, CFAP77, QRFP, RXRA, KYAT1, PTRH1, DBH, SEC16A, TTF1, CEL, SPOUT1, DPH7, LCN12, EHMT1, ST6GALNAC4, OBP2B, MED22, TMEM250, DENND1A, SETX, DOLPP1, FCN2, PTPA, CACFD1, PKN3, TBC1D13, KCNT1, VAV2, LRSAM1, MAPKAP1, STXBP1, TOR1A, BBLN, PIP5KL1, LCN6, PHYHD1, IER5L, SLC27A4, EXD3, GLT6D1, ZER1, ABL1, CIZ1, BRD3OS, TOR2A, NTNG2, ADAMTSL2, BARHL1, FCN1, ARRDC1, TOR1B, RPL35, UCK1, ABCA2, NAIF1, MIGA2, LCN2, SAPCD2, ARPC5L, CYSRT1, ZMYND19, GRIN1, RNF208, C8G, DPM2, SCAI, TMEM141, SURF6, AJM1, PRDM12, OLFM1, FUBP3, ENDOG, DYNC2I2, OBP2A, MRPL41, ABO, ADAMTS13, PBX3, RNF224, SH2D3C, MAMDC4, PAXX, PLPP7, LCN9, DNLZ, NPDC1, PRRX2, LCN10, GAPVD1, GTF3C5, LAMC3, PHPT1, ANAPC2, LHX2, C9orf78, CAMSAP1, MED27, POMT1, NTMT1, SET, HSPA5, FUT7, SARDH, TTC16, NR5A1, AK1, FIBCD1, MVB12B, EDF1, SLC2A8, TOR4A, QSOX2, ANGPTL2, SPTAN1, CRB2, SURF2, ZDHHC12, FPGS, RABEPK, LCN8, CDK9, CRAT, AGPAT2, RALGPS1, GPSM1, NEK6, STKLD1, LRRC8A, ZBTB43, PTGES, RALGDS, DIPK1B, ST6GALNAC6, SLC34A3, GBGT1, EXOSC2, NUP214, NOTCH1, SLC25A25, PAEP, COQ4, STPG3, TMEM210, ASB6, CACNA1B, NELFB, EEIG1, FNBP1, LCN1, SWI5, PNPLA7, STRBP, PIERCE1, C9orf50, PTGES2, SURF1, ENG, GTF3C4, ZBTB34, DOLK, ENTPD8, OLFML2A, REXO4, SNAPC4, TMEM203, NCS1, CCDC183, PMPCA, GFI1B, TPRN, HMCN2, SH3GLB2, LHX3, NOXA1, USP20, FAM78A, FAM163B, CERCAM, GOLGA1, INPP5E, FBXW5, NIBAN2, NDOR1, GLE1, UAP1L1, WDR5, AIF1L, CCDC187, ODF2
Column: aging-15-204580-s002.xlsx-Supplementary_Table_3-Unnamed_41
Caption: the PRLs applying |R|>0.7 and P < 0.05 as the selective standards (Figure 1A, **Supplementary Table 1**)

Genes (281): MYO15B, APPBP2, SLC38A10, SAP30BP, ARSG, ABCA5, SOX9, NACA2, PRKCA, BPTF, PRCD, GCGR, OTOP3, TBC1D16, FADS6, CSHL1, CCDC47, BIRC5, TRIM65, SOCS3, WDR45B, CBX4, ARL16, GGA3, RHBDF2, KCNJ2, ZNF750, CA4, SEC14L1, SPHK1, CHMP6, BAIAP2, TBX2, CDC42EP4, OGFOD3, MYADML2, CACNG4, GRB2, RAB40B, CYBC1, KCNJ16, RPL38, SLC16A5, CD300E, NOTUM, GPS1, FDXR, SIRT7, GH2, MED13, ALYREF, PRPSAP1, CENPX, P4HB, CPSF4L, GNA13, PTRH2, ZACN, ENDOV, PRKAR1A, TK1, PPP1R27, MIF4GD, ARHGDIA, LMTK1, UTS2R, AMZ2, CBX2, CLTC, RBFOX3, VMP1, CEP95, SRP68, SDK2, CD79B, SRSF2, GAA, CANT1, SMIM5, GPRC5C, RNFT1, KCNH6, GPR142, H3-3B, ARMC7, HELZ, PYCR1, CD300C, ANAPC11, RNF213, TUBD1, CEP112, ABCA10, GRIN2C, ACE, MRC2, CDR2L, SMARCD2, IL40, ITGB4, DHX40, CCDC57, OXLD1, HGS, ST6GALNAC1, DCXR, PSMC5, INTS2, LRRC45, QTGAL, ENPP7, POLG2, MTNAP1, TTYH2, GALR2, RAB37, PVALEF, PSMD12, JPT1, TMC8, SSTR2, CD300LB, TEPSIN, ST6GALNAC2, ICAM2, BRIP1, MRPL12, UNK, ACTG1, MAFG, PCYT2, NHERF1, PRR29, SGSH, KPNA2, JMJD6, HEATR6, FSCN2, SLC38A12, CDK3, PPM1D, SLC25A10, TACO1, ERN1, CYTH1, TBX4, UBE2O, FN3KRP, STRADA, CD7, GH1, EVPL, RGS9, FASN, UNC13D, SECTM1, ABCA9, TSPAN10, SYNGR2, ASPSCR1, CARD14, MCRIP1, NOL11, SLC25A19, MRPL38, LLGL2, CASKIN2, RPTOR, DCAF7, CD300LF, COG1, HID1, PDE6G, VCF1, USP32, TMEM235, ATP5PD, EFCAB3, PECAM1, C1QTNF1, MAP3K3, ACOX1, ENGASE, METTL2A, CSH2, TBCD, PITPNC1, RFNG, QRICH2, CEP131, OTOP2, TMC6, MRPL58, NUP85, HEXD, ABCA8, NPTX1, MGAT5B, FOXK2, FBF1, C17orf58, EIF4A3, CSNK1D, MFSD11, USH1G, CACNG5, CEP295NL, AANAT, TLK2, METTL23, CYB561, TSEN54, SLC39A11, MRPS7, CACNG1, PGS1, APOH, TANC2, LRRC37A3, TEX19, NARF, TEN1, NT5C, RPS6KB1, DNAI2, NAT9, METRNL, MXRA7, BCAS3, FAAP100, NDUFAF8, TRIM47, AFMID, ERLN, WBP2, KIF19, FAM20A, CCDC137, RECQL5, NPB, CD300LD, CYGB, CD300A, AXIN2, MILR1, BAHCC1, TEX2, ABCA6, EXOC7, CCDC40, TMEM94, DDX5, SLC16A3, NPLOC4, SUMO2, LIMD2, CBX8, UBALD2, DDX42, SCN4A, TNRC6C, DUS1L, SLC26A11, WIPI1, FOXJ1, FN3K, DNAH17, SMURF2, CSH1, LGALS3BP, USP36, SLC16A6, GALK1, KCTD2, BTBD17, FTSJ3, CHCT1, TIMP2, MAP2K6, RNF157, RAC3
Column: aging-15-204580-s002.xlsx-Supplementary_Table_3-Unnamed_57
Caption: the PRLs applying |R|>0.7 and P < 0.05 as the selective standards (Figure 1A, **Supplementary Table 1**)

Genes (319): TCEANC2, CLCA2, ATP5PB, LRRIQ3, CHIA, NTNG1, S1PR1, HOOK1, SSBP3, LRRC40, BTF3L4, SCP2, ZFYVE9, TMEM167B, IFI44L, CYP2J2, SNX7, CIMAP3, ITGB3BP, C1orf146, WDR77, PALMD, OSBPL9, TM2D1, AGL, DIPK1A, SYPL2, SLC6A17, SETSIP, GCLM, PTGFR, WDR47, STXBP3, LRRC8B, ABCD3, SLC71A1, GBP3, DNAI3, PLPPR4, AKNAD1, UBL4B, SLC35D1, IL12RB2, GSTM5, FOXD3, AK4, SASS6, DBT, LRRC8C, FYB2, IFT25, DDAH1, DNASE2B, CIMAP2, AMY2B, L1TD1, C8A, KTI12, FUBP1, FAF1, GPR88, USP33, PLPP3, AMY2A, NDC1, C1orf87, ZNHIT6, MRPL37, ADGRL2, KANK4, CLCA1, VAV3, ARHGAP29, PSMA5, MIER1, ZYG11A, AGBL4, KCNC4, VCAM1, TTC39A, OVGP1, ECHDC2, OMA1, LEPROT, DNAI4, PODN, EPS15, GSTM3, GSTM2, PRKACB, PKN2, GBP6, HS2ST1, TTLL7, DYNLT5, TLCD4, PRKAA2, AMY1A, ABCA4, AK5, C1orf52, DNTTIP2, TXNDC12, DMRTB1, TGFBR3, SRSF11, TAF13, LRP8, TMEM61, CRYZ, GBP2, MSH4, MIGA1, RTCA, FGGY, ASB17, EFCAB7, CDKN2C, ZRANB2, ERICH3, ADGRL4, TNNI3K, ALG14, GTF2B, ST6GALNAC3, FPGT-TNNI3K, SLC30A7, YIPF1, TYW3, RAVER2, F3, LRRC7, AHCYL1, EXTL2, CDC14A, RBMXL1, LEPR, DPYD, TACSTD2, GLIS1, PRPF38A, JAK1, C1orf141, HENMT1, ELAPOR1, MTF2, UBE2U, DHCR24, BARHL2, DOCK7, RNF11, GADD45A, BSND, SSX2IP, CCDC18, TMED5, CELSR2, MYSM1, RPF1, CTBS, BTBD8, SPATA1, ZNF644, CFAP276, NFIA, SAMD13, SERBP1, SHISAL2A, MCOLN2, DNAJB4, PRMT6, FAM151A, KCNA10, NEXN, WLS, MCOLN3, GBP4, LPAR3, BRDT, DNAJC6, EEIG2, GBP7, PIGK, COL24A1, CNN3, LHX8, GNG12, CTH, TTC22, JUN, AMY1C, ACOT11, FRRS1, CYB561D1, CDCP2, GSTM4, USP24, SLC25A24, KYAT3, FPGT, NRDC, SORT1, GBP5, ALX3, ANGPTL3, MROH7, RBM15, GBP1, IL23R, FNDC7, AMY1B, RABGGTB, DENND2D, CD53, SLC1A7, SGIP1, OLFM3, ST6GALNAC5, NBPF6, RPAP2, COL11A1, CC2D1B, GPR61, RPL5, GNAI3, DRAM2, USP1, EVI5, CYB5R5, ATXN7L2, RNPC3, CEPT1, GNAT2, SLC16A4, GPSM2, AMPD2, GSTM1, NEGR1, DIRAS3, DAB1, KCNA2, EPHX4, ELAVL4, PTGER3, PROK1, CSF1, ANKRD13C, MYBPHL, CCN1, STRIP1, C1orf185, DIO1, ZNF326, LAMTOR5, BCL10, TRMT13, SH3GLB1, CLCC1, PCSK9, ATG4C, RAB3B, LRIF1, DMRTA2, LDLRAD1, ZZZ3, NBPF4, CHI3L2, RWDD3, ODF2L, GPX7, DEPDC1, PATJ, CLCA4, TLCD4-RWDD3, LRRC8D, CPT2, PTBP2, IFI44, PLPPR5, SYDE2, SLC44A5, C8B, INSL5, AMIGO1, HFM1, SLC44A3, ROR1, GIPC2, PGM1, KCNA3, TUT4, FNBP1L, DR1, PRPF38B, RPE65, PARS2, ORC1, PDE4B, ZYG11B, TMEM59, PSRC1, GLMN, MAGOH, SLC35A3, DPH5, CZIB, COA7, ACADM, LMO4, LRRC42, GFI1, TTC4, LRRC39, ALG6, CDC7, EPS8L3, GNG5, CACHD1, BCAR3
Column: aging-15-204580-s002.xlsx-Supplementary_Table_3-Unnamed_58
Caption: the PRLs applying |R|>0.7 and P < 0.05 as the selective standards (Figure 1A, **Supplementary Table 1**)

Genes (220): ENTPD3, SETMAR, ATP2B2, MYRIP, CYP8B1, TGFBR2, ANKRD28, PDCD6IP, TRANK1, OXTR, CAV3, GADL1, ARPC4, WNT7A, ZNF501, CMTM7, NGLY1, SLC22A13, LRRFIP2, CAMK1, OXSM, SLC6A1, KIF15, SLC4A7, SLC6A6, GALNT15, EDEM1, TMPPE, OXSR1, MKRN2OS, MTMR14, WDR48, TCAIM, GHRL, SUSD5, CNTN4, OXNAD1, LHFPL4, CNOT10, KAT2B, SCN10A, XIRP1, FBXL2, TADA3, FANCD2, RAF1, PLCD1, TMEM43, CCDC13, SETD5, HIGD1A, CRBN, STAC, KRABD1, CMC1, MKRN2, EPM2AIP1, HACL1, VGLL4, GRIP2, JAGN1, METTL6, ITPR1, SCN5A, IL17RC, ZNF385D, ATG7, NR1D2, ZNF621, SCN11A, EMC3, IQSEC1, CRTAP, ARPP21, CHL1, ANO10, CCK, TSEN2, GASK1A, PRRT3, KLHL40, UBE2E2, UBP1, HHATL, EOMES, RAD18, THUMPD3, CMTM6, ITGA9, SLC22A14, SSUH2, SYN2, CTNNB1, PP2D1, TMEM40, CIDEC, RPL14, TOP2B, CNTN6, CCDC174, XYLB, FGD5, DPH3, COLQ, EXOG, ZKSCAN7, TRAK1, DAZL, RPSA, PPARG, GLB1, ACVR2B, ABHD5, FAM194C, GORASP1, ZBTB47, CX3CR1, RPL15, MOBP, SS18L2, ZNF660, CTDSPL, ZNF445, MRPS25, TATDN2, LRRN1, NEK10, TRNT1, IL17RE, SUMF1, DLEC1, ARPC4-TTLL3, UBE2E1, RBMS3, HDAC11, CAPN7, SGO1, ZNF852, KIAA1143, LMCD1, GRM7, FBLN2, THRB, CHCHD4, ZNF197, TTC21A, STT3B, ARL8B, CAND2, CLASP2, ZNF502, EFHB, AZI2, IL5RA, RPL32, ZNF662, BRK1, CRELD1, OSBPL10, SLC6A11, EAF1, TTLL3, DCLK3, XPC, LYZL4, EIF1B, CSRNP1, IRAK2, TIMP4, SRGAP3, RPUSD3, CMTM8, BTD, SNRK, TOPAZ1, ZNF619, SEC22C, LSM3, MYD88, TAMM41, BRPF1, KCNH8, RAB5A, POMGNT2, ZCWPW2, GOLGA4, SATB1, SEC13, ACKR2, TRIM71, ULK4, DYNC1LI1, NR2C2, SH3BP5, CPNE9, HRH1, NKIRAS1, OGG1, ZNF860, NKTR, RFTN1, LRRC3B, GPD1L, PLCL2, ZNF620, NUP210, VIPR1, BHLHE40, RARB, SLC25A38, ZNF35, MLH1, FANCD2OS, VHL, VILL, ACAA1, CCR8, RBSN, TBC1D5, CCR4
Column: aging-15-204580-s002.xlsx-Supplementary_Table_3-Unnamed_59
Caption: the PRLs applying |R|>0.7 and P < 0.05 as the selective standards (Figure 1A, **Supplementary Table 1**)

Paper: PMC10042692
